Paper: PMC8403768 (part 2 of 2)
Source: Rummagene, which extracts columns of genes from supplementary tables. Genes are given as human symbols even where the study used another organism, and not in the table's order.

Column: mmc4.csv--ensgene
Caption: Supplemental Table S3
Genes (609): QSOX1 TMPRSS3 CKAP4 KLHL26 CSPG5 TRADD SEPTIN6 NLRP5 GCNA MYOM3 HEPHL1 FNTA ROR1 THEM6 BAG1 SAMD4A RAB11FIP1 ADGRL4 COLGALT1 GPRIN3 PLA2G7 MGLL LIN37 ATG2B OPA1 ADCY2 ZAN BGN SLC4A5 GSR C5AR1 KIF26A GABRG1 ALDH1L1 ERLIN2 KIF5C AGPS PCDHA10 APP SOX6 ASH2L LENG1 BCL2 YEATS2 AFAP1L2 CDKN1A USP31 DNAJC17 DUSP9 SUN2 UNC13D CDCA2 MAGEB17 AFAP1 ISM2 PDGFC PSMB10 RTF1 VDAC3 HLA-DPA1 FRMD5 KRT75 ADGRA2 LAMA3 LSG1 NFKBIL1 SPTBN5 RUBCNL GALC SLAMF7 POFUT1 LMBRD2 SDC3 SORL1 POGLUT2 MCM4 COL13A1 TACC1 HPSE ASIC4 MELK CPA4 GFRA1 SLC30A4 EXT1 FSTL1 CLIC2 NDUFA3 ARMC1 AGT GCNT1 KLK6 GREM1 PIGBOS1 ESCO2 PLXNA4 PCDHA7 EDN1 LNX1 SLN KCNK6 PODXL2 MYNN SERPINA5 CSTA ASS1 MICAL3 SMOX TFF2 TMEM245 CALU TGM2 NMNAT3 PIEZO1 TTI2 PCDHB9 TMEM63B NCAPG2 VAT1L BDH1 LAMC1 TIMELESS MEGF10 NFE2L1 LARP6 NAT16 BEX2 DNAJC18 ITGBL1 JPH4 CYTH4 GRAMD1A CEP63 CDAN1 C1QL1 MGMT EZH2 NCEH1 CLK3 TAFA5 ERLIN1 DCAKD ABCB9 RASSF4 FKBP9 WNT9A NEBL GRIN3B CYRIA DYSF ATP13A3 KSR1 BEX4 BORCS8 ANXA8L1 NCBP2 HDHD5 PML TXNDC5 HCLS1 BTBD16 LCTL MFAP5 WDHD1 ZXDA ADGRA3 LEO1 EIF3K RAB6B PSD4 CRACR2B NALF2 NTN1 POGLUT3 FOXF1 PRKDC SLC1A3 EMC1 KPNA4 RHBDD2 NOS2 TRAPPC9 EME2 RASD2 COL22A1 EVA1B RFC4 KLHL25 NAP1L1 ARIH1 SCARA3 FAT1 ZFYVE19 GLMP RBM42 NTN4 DCBLD2 TCFL5 RBP1 SIGLEC10 DNAH17 PAK2 TSLIG3B YPEL2 GANAB FOXRED2 HOXD10 WDR72 SERPINB5 RILP PLAAT1 GINS4 GPR27 CNTNAP4 UBE2G2 ALDH6A1 ZNF365 MBTPS1 SLCO2A1 FOXS1 HOXD11 ENTPD5 RAPGEFL1 KAZN HLA-DPB1 TDG SPIDR ADCYAP1R1 BARX2 DOCK5 SEC14L2 ATP8B4 IGFBPL1 CHRM4 PLD1 ASXL3 PPP1R1B RPLP1 YPEL5 RNF187 ZNF587B WRN SMOC1 CLDN5 IGSF3 IKBKB RET SERPINH1 FAM174B FYTTD1 EIF4A2 LAMC2 RRM2 NTM POMK ADAM9 TFRC NUDT16 TCEA1 NCSTN HACD1 DCTN1 ACTBL2 FUS DEPP1 KIF18B TP53BP1 TNFRSF8 SIPA1L2 FSCN1 IL13RA2 C3orf80 RND2 TP53I3 KLF2 NSMAF OLFM1 SFRP1 EDIL3 UACA IFI35 SUSD2 MB21D2 ENPP1 USP8 SMIM19 EIF2A WNT3A WNT11 PITPNM3 HLA-DQB1 PTPRJ CABIN1 PLOD1 ANXA8 PRICKLE2 TMEM179 GP1BA ARID3B TPD52L1 RAB38 IVD PARPBP RGL1 PCDHA1 MANEAL KAT6A ZEB2 FLRT2 SLC12A8 OGFRL1 VOPP1 LRRC4C MBD4 HKDC1 ADM5 ERO1A TNFSF15 C6orf15 FRMD4B MAP1LC3C TMEM266 AMH CCNDBP1 RBL1 P3H2 DEFB124 ABAT C5orf46 HEBP2 GUCD1 RSL24D1 ARL6IP5 TERF1 TECPR2 ODAPH OASL FBXO22 PPM1L SLC12A9 CDH13 BPNT2 ECT2 MAN2B1 PBK KCTD19 HGSNAT ZBED1 MMP12 ICAM2 IL7R ACAA1 NSD3 SHF FANCD2 NCAN GPR160 MEGF8 HNMT GYG1 VPS26B ZNF780B TXNDC12 WDR73 HPCAL1 RAC2 DDHD2 FBXO45 GPRIN2 IGFL4 ATAD5 KCNQ2 COTL1 TTPA ALOX5 LOXL2 RHOB KCND3 RPL39L CFDP1 RINL MET LDLRAD4 RASGRP1 DENND6A CERK PPP2CB PAGE1 GXYLT1 ORC3 KCP CCDC92 CORO6 GMFG MROH6 POLD4 STMN3 B4GALT6 IGF1R RNF13 ADCY1 COX5A SNAP23 GPR87 SRP14 HOOK3 TIPE3 ATP2B3 ASPDH SDHAF4 CIB1 SORBS2 ITFG1 AQP7 ULK3 ABCC10 LOX ZXDB UBA5 ALDH3B1 MNMIP1 DOK3 RAB27A KLHL12 COL11A2 GOLGA7 LMO1 ACTL6A EIF5A2 CLDN4 HTR1D COPG1 TBC1D23 RNF157 CDH2 FAP LAMC3 MMP16 GABPB2 PLPBP MAP1A MKNK1 SPPL2A USP13 CAMK2N2 SYCP2 MARCO NUP210 KLF11 SAMD9 MICOS10 HUNK RIMS4 PLEKHG4 KCTD8 MYBL1 FER1L6 OXTR ANXA2 CYB5R5 KRT7 DHRS2 ITGB4 VPS51 SNX1 SEC11A XDH GGH NMD3 DGCR2 CLIP3 HAVCR2 PARP6 PLEKHG4B JAM2 EPHB6 SLC25A34 VGF ERFE P4HA1 SYNM NPHP3 RNASEH2C PDE7A ZNF600 MAP2 GNAZ HMX3 FGFR1 NRG1 PRKCI CATSPERG CNTNAP1 AP3M2 NOMO3 HTRA3 PLPP4 IGF2BP2 NMB RAB17 MMP15 PRSS2 CHP1 RPL4 P3H3 CILP2 TENM4 AMDHD1 AQP1 PDIA4 TCTA JAM3 SYTL5 SEMA3F SDC1 XPOT ITGA5 FADS1 ADAMTS5 GRID2 DNAH5 CTAG2 B3GALNT1 CRIM1 GPAT4 S100A6 NKD1 ZHX3 DMKN PEX16 SAPCD2 OSBPL1A MAPRE3 TUBA3C NOS3 CCDC25 SEPTIN3 LARP4B EBF3 TGFB2 C15orf40 FAM216A NDUFAF1 B3GALT4 COL3A1 GNB4 AKR1C3 MAPDA MOV10L1 DDIT4 TFEB ZNF703 SORCS1 COX6B1 ZNF404 LMBR1 KCNAB3 EVPL CD9 DENND5A KLHL3 APMAP GATA2 PCDH7 ADRA2C ADGRG1 CDC23 PRNP ITGB1BP2 VIPR2 TMEM184A FAM120C CCDC9B DYRK1B CENPV YBX2 COL12A1 GTF2E2 ITGB2 BRINP1 SPDYE2 ETV5 LETM2 FNDC3B ADAMTS8 GOLIM4 PDCD10 TLR6 RCAN2 SURF1 SERP1 ASPH TUBA3E SMC4 PAAF1 TASOR TIMP3 ONECUT3 FANCA BORCS7 EXTL3 EXT2 AOAH FBXL13 HTRA1 PCSK1N CXXC5 C1orf116 ALOX5AP

Column: mmc4.csv--symbol
Caption: Supplemental Table S3
Genes (610): BEX4 SIGLEC10 P3H3 COL12A1 ATP13A3 PCDHA1 CHRM4 ADAMTS8 ATAD5 CYB5R5 GANAB PRKDC AQP1 KLK6 ERLIN1 HOOK3 NTN1 DYRK1B RET SEMA3F EIF2A GRIN3B FAM174B FNDC3B VOPP1 GP1BA XDH GUCD1 OGFRL1 NTM SORCS1 KCND3 NTN4 DCBLD2 RASSF4 BPNT2 GXYLT1 RPL39L GATA2 ZXDA LNX1 TIMP3 TBC1D23 SDC1 FRMD4B LCTL CIB1 RINL WNT9A HTRA1 ZBED1 SYNM NFKBIL1 DYSF ITGBL1 ADGRG1 TMEM266 GSR CDC23 LAMC1 MMP16 TRADD C15orf40 C1QL1 KCNAB3 TP53BP1 ITGA5 GPRIN3 THEM6 FANCD2 TGM2 MAPRE3 CLIC2 EDN1 RNF13 AKR1C3 MANEAL LIN37 LEO1 ORC3 ASIC4 KLHL25 SDC3 CERK RAB11FIP1 FSTL1 MEGF10 TMEM245 BGN FSCN1 NMNAT3 COL11A2 HLA-DQB1 NALF2 FRMD5 OASL ENPP1 PBK KCP FLRT2 HEBP2 SPTBN5 ANXA2 SMC4 DHRS2 BORCS8 FAP HLA-DPB1 ACTBL2 PSMB10 CDH13 PCSK1N RBM42 SURF1 RCAN2 FGFR1 MMP12 PRNP ABAT TCTA KAZN ANXA8 DNAH5 COPG1 AMDHD1 RRM2 GTF2E2 PAGE1 ISM2 LMBR1 USP8 PDGFC DDHD2 KCNK6 ZHX3 BARX2 FADS1 IGF1R KPNA4 UBE2G2 FOXS1 SORL1 MAP1A COL13A1 ADAMTS5 MNMIP1 ZNF600 WDHD1 CRIM1 LARP4B POLD4 LOXL2 TIPE3 CATSPERG MARCO HOXD10 HACD1 IL7R QSOX1 FANCA FYTTD1 ACAA1 PLPP4 C5AR1 CNTNAP1 PDE7A ASPDH PPM1L TUBA3C ARMC1 WNT11 AP3M2 RNF157 ACTL6A RAPGEFL1 CSTA HMX3 TERF1 GALC SUSD2 RHOB ERO1A ITGB2 NOMO3 EDIL3 TCFL5 KLF11 FBXL13 IGSF3 RAC2 EIF5A2 TTPA KLHL12 IGFL4 MET PIGBOS1 ENTPD5 CDH2 EVA1B MGLL PITPNM3 JAM2 UNC13D MFAP5 PLXNA4 ADGRA3 SMOC1 PLAAT1 PPP1R1B NUP210 PCDH7 BEX2 TRAPPC9 JPH4 MYNN PLA2G7 PRICKLE2 WNT3A PCDHA10 MYOM3 SLAMF7 B4GALT6 USP13 RAB27A NDUFAF1 GGH ADCY2 IVD EBF3 CTAG2 SEPTIN6 KCNQ2 PEX16 NOS3 KCTD8 SMIM19 TMEM179 CFDP1 RAB6B SERP1 EZH2 JAM3 KCTD19 TMEM184A GFRA1 CXXC5 FKBP9 EIF3K CILP2 ULK3 POGLUT3 DENND5A RHBDD2 NOS2 CABIN1 COLGALT1 ARIH1 AQP7 ETV5 TENM4 RAB17 ZNF365 P3H2 KAT6A NMB SPPL2A DNAJC17 RFC4 WDR73 GABRG1 YPEL2 BAG1 EVPL POFUT1 PLD1 OLFM1 PCDHA7 HPSE DGCR2 CDAN1 LRRC4C RASGRP1 HGSNAT PIEZO1 NUDT16 FER1L6 PPP2CB HAVCR2 ARID3B CCNDBP1 ZXDB FNTA BRINP1 DNAH17 SUN2 TECPR2 ITFG1 NAP1L1 ESCO2 SNX1 PLOD1 CCDC92 NSMAF NCEH1 SERPINB5 CLIP3 FUS ROR1 CCDC9B PSD4 TACC1 TASOR GNB4 TP53I3 RUBCNL B3GALNT1 ABCB9 SAMD4A TMPRSS3 PAK2 RILP OXTR VIPR2 ICAM2 NMD3 IL13RA2 RNASEH2C ITGB1BP2 DOCK5 SLN PAAF1 COX6B1 MKNK1 PML C1orf116 COL3A1 TFRC HPCAL1 GNAZ GOLGA7 KLF2 ANXA8L1 ITGB4 BORCS7 CKAP4 DDIT4 ABCC10 SEPTIN3 CENPV IKBKB SNAP23 SERPINH1 FOXRED2 GABPB2 ALDH1L1 NRG1 STMN3 PLEKHG4B DEPP1 HLA-DPA1 MAPDA TIMELESS AMH HCLS1 GPRIN2 BDH1 DNAJC18 NCSTN CYRIA FAM216A ERLIN2 BCL2 NCBP2 TXNDC12 MOV10L1 SCARA3 HNMT S100A6 CNTNAP4 IFI35 SYCP2 GMFG DUSP9 IGFBPL1 CDCA2 LMBRD2 HYDIN DENND6A COX5A YBX2 B3GALT4 KSR1 ADGRL4 SLC12A9 ADRA2C EMC1 MMP15 RIMS4 DCAKD PLPBP SORBS2 PRSS2 RASD2 HDHD5 CCDC25 HEPHL1 GRID2 KLHL3 IGF2BP2 USP31 KIF5C CLDN4 AFAP1L2 GPR160 VPS51 ZNF587B MEGF8 C5orf46 RPL4 KIF18B MAP1LC3C MBTPS1 PODXL2 SLC12A8 UACA EPHB6 KRT7 TTI2 SIPA1L2 PDCD10 FAT1 MELK YEATS2 MGMT RTF1 NSD3 AOAH VAT1L ZFYVE19 PDIA4 PTPRJ SLC25A34 ZNF703 DEFB124 LOX RBL1 TNFSF15 P4HA1 ALOX5 ODAPH LARP6 CHP1 XPOT ADGRA2 VDAC3 NCAN ADCY1 NKD1 GPAT4 NDUFA3 NLRP5 SFRP1 AFAP1 LETM2 HTRA3 ECT2 CDKN1A SLC4A5 TUBA3E CD9 FBXO22 PARP6 GOLIM4 RNF187 SEC11A MAN2B1 HOXD11 TMEM63B WRN DMKN TCEA1 HTR1D FOXF1 LSG1 CAMK2N2 MAP2 GREM1 HUNK ATP8B4 NPHP3 BTBD16 KLHL26 DCTN1 ASS1 TAFA5 EIF4A2 AGT EXT2 GCNT1 FAM120C POMK SMOX GINS4 SDHAF4 FBXO45 ASPH UBA5 ATG2B MCM4 APMAP VGF KRT75 YPEL5 MICAL3 TGFB2 MBD4 ALDH6A1 OPA1 MYBL1 RSL24D1 TLR6 ONECUT3 GLMP SOX6 HKDC1 TXNDC5 EXTL3 CPA4 RND2 MROH6 APP ERFE EME2 ZAN C3orf80 SHF MB21D2 SAMD9 SAPCD2 RBP1 SYTL5 GYG1 PARPBP TNFRSF8 SLCO2A1 PRKCI CALU TDG TPD52L1 ADM5 NCAPG2 GRAMD1A GPR87 LENG1 DOK3 LAMC2 COTL1 EXT1 VPS26B CYTH4 ZNF404 CEP63 SLC1A3 SERPINA5 OSBPL1A GPR27 TFEB SPIDR SPDYE2 KIF26A CLK3 CLDN5 COL22A1 ALOX5AP MICOS10 NEBL MAGEB17 C6orf15 AGPS CORO6 PLEKHG4 PCDHB9 LAMA3 ATP2B3 ALDH3B1 ADCYAP1R1 RGL1 ARL6IP5 RAB38 RPLP1 CRACR2B NFE2L1 ASH2L ASXL3 ZNF780B SLC30A4 LMO1 POGLUT2 LAMC3 WDR72 LDLRAD4 ZEB2 SEC14L2 CSPG5 ADAM9 NAT16 TSLIG3B SRP14 TFF2 GCNA

Column: mmc6.csv--Gene
Caption: Supplemental Table S5
Genes (30): MCM5 XRCC5 AQR FEN1 PNKP XAB2 POLD2 TCEA1 XRCC1 XRCC6 RPA1 SFPQ SSRP1 CDC5L BAZ1B PARP1 NONO RECQL SMARCA5 PRKDC USP7 RBBP6 UHRF1 HMGB1 TRIM28 APEX1 HMGB2 POLD1 PCNA TOP2A

Column: mmc6.csv--SYMBOL
Caption: Supplemental Table S5
Genes (32): XRCC1 POLD2 RBBP6 POLD1 PARP1 SFPQ TCEA1 XRCC5 RPA1 PRKDC FEN1 XAB2 TOP2A HMGB1 SMARCA5 PCNA XRCC6 SSRP1 USP7 MCM5 MDC1 CDC5L UHRF1 PNKP AQR APEX1 HMGB2 TOP1 NONO BAZ1B RECQL TRIM28
